Paper: PMC11634769 (part 3 of 3)
Source: Rummagene, which extracts columns of genes from supplementary tables. Genes are given as human symbols even where the study used another organism, and not in the table's order.

Column: 44161_2024_567_MOESM6_ESM.csv--Protein
Genes (425): ACE2, ACP5, ACTA2, ACVRL1, ADA2, ADAM8, ADAMTS15, ADAMTS8, ADGRG2, ADM, AGR2, AGRN, ALDH3A1, ALPP, AMBP, ANG, ANGPT2, ANGPTL1, ANGPTL3, ANGPTL4, ANXA10, ANXA5, AREG, ARSA, ASGR1, B4GALT1, B4GAT1, BAMBI, BCAM, BCAN, BPIFB1, BSG, BST2, BTN2A1, BTN3A2, C1QTNF1, CA6, CALCA, CANT1, CAPG, CBLN4, CCDC80, CCL11, CCL14, CCL15, CCL16, CCL17, CCL18, CCL20, CCL21, CCL22, CCL23, CCL3, CCL4, CCL7, CCN3, CCN4, CD14, CD163, CD27, CD274, CD300C, CD300E, CD300LF, CD300LG, CD302, CD4, CD40, CD46, CD48, CD59, CD70, CD74, CD79B, CD83, CD93, CD99L2, CDCP1, CDH2, CDH3, CDHR5, CEACAM5, CEACAM8, CGA, CHI3L1, CHRDL1, CKAP4, CLEC14A, CLEC1A, CLEC4D, CLEC5A, CLEC6A, CLEC7A, CLMP, CLSTN2, CNTN1, CNTN3, CNTN5, COL18A1, COL4A1, COL6A3, COLEC12, CREG1, CRELD2, CRHBP, CRIM1, CRIP2, CSF1, CST3, CSTB, CTSB, CTSD, CTSL, CTSO, CTSV, CTSZ, CX3CL1, CXADR, CXCL10, CXCL11, CXCL12, CXCL13, CXCL16, CXCL17, CXCL9, DDAH1, DDR1, DLL1, DPP6, DPP7, DPY30, DSC2, DTX3, EDA2R, EFEMP1, EFNA1, EFNA4, EGFR, ENAH, ENG, ENPP2, ENPP5, EPHA2, EPHB4, EPO, ESAM, ESM1, F7, FABP1, FABP2, FABP4, FABP5, FABP6, FAM3C, FAS, FASLG, FGF21, FGF23, FGFR2, FLRT2, FOLR1, FSTL3, FURIN, GAL, GAS6, GDF15, GFRA1, GGT5, GOLM2, GPR37, GRN, GRPEL1, GUCA2A, HAVCR1, HAVCR2, HGF, HLA-E, HNMT, HPGDS, HSPB6, HSPG2, HYOU1, ICAM1, ICAM3, ICAM5, IDUA, IFNG, IGF1R, IGF2R, IGFBP1, IGFBP2, IGFBP4, IGFBP7, IGFBPL1, IGSF3, IGSF8, IL10, IL10RB, IL12B, IL15, IL15RA, IL17C, IL18, IL18BP, IL18R1, IL19, IL1R1, IL1RN, IL2RA, IL33R, IL36R, IL4R, IL6ST, ITGA11, ITGA5, ITGAV, ITIH3, JAM2, KLK11, KLK13, KLK4, KLK8, KLRB1, KRT19, LAG3, LAIR1, LAMA4, LAMP3, LAYN, LBP, LCN2, LGALS1, LGALS4, LGALS9, LGMN, LILRA5, LILRB4, LRIG1, LRP11, LRRC25, LRRN1, LTBP2, LTBP3, LTBR, LY6D, LY9, LY96, MAD1L1, MANSC1, MATN2, MCFD2, MDK, MEP1B, MILR1, MMP10, MMP12, MMP7, MMP8, MMP9, MSLN, MSR1, MSTN, MZB1, NBL1, NCAN, NCR1, NECTIN2, NECTIN4, NFASC, NID1, NOMO1, NOS1, NOS3, NOTCH3, NPDC1, NPPB, NRP1, NRP2, NTRK3, NUCB2, OGN, OMG, OSCAR, OSM, OSMR, P4HB, PDCD1, PDCD1LG2, PGF, PGLYRP1, PI3, PIGR, PIK3IP1, PILRA, PILRB, PLA2G15, PLA2G2A, PLAT, PLAUR, PLTP, PLXNB2, PON2, PON3, PRCP, PROC, PRSS2, PRSS8, PRTN3, PTGDS, PTK7, PTN, PTPRN2, PTX3, QPCT, RAB6A, RARRES2, RBP2, RBP5, REG1A, REG1B, REG3A, REG4, RELT, REN, RET, RETN, RNASET2, RRM2, RSPO1, RSPO3, SCARB2, SCARF1, SCARF2, SDC1, SEMA3F, SERPINA11, SERPINE1, SFRP1, SFTPA2, SFTPD, SIAE, SIGLEC1, SIGLEC10, SIGLEC7, SIRPB1, SLAMF1, SLAMF7, SLAMF8, SLC39A14, SMOC1, SMOC2, SMPD1, SNCG, SORCS2, SPINK1, SPINK4, SPINT1, SPINT2, SPON1, SPON2, SPP1, SSC4D, ST6GAL1, STC1, STC2, SUSD2, TAFA5, TCN2, TFF1, TFF2, TFF3, TFPI, TFPI2, TGFA, TGFBR2, THBD, THBS2, THY1, TIMD4, TIMP1, TIMP4, TINAGL1, TMSB10, TNC, TNF, TNFRSF10A, TNFRSF10B, TNFRSF10C, TNFRSF11A, TNFRSF11B, TNFRSF12A, TNFRSF13B, TNFRSF14, TNFRSF19, TNFRSF1A, TNFRSF1B, TNFRSF21, TNFRSF4, TNFRSF6B, TNFRSF8, TNFRSF9, TNFSF13, TNFSF13B, TPP1, TREM2, TRIAP1, TXNDC15, TXNDC5, ULBP2, UMOD, VCAM1, VCAN, VEGFA, VEGFD, VSIG4, VWA1, VWC2, WARS1, WFDC12, WFDC2, WFIKKN1, WIF1, WNT9A, XCL1, ZBTB17

Column: 44161_2024_567_MOESM8_ESM.csv--Protein
Genes (19): CD1C, CD300E, CD38, CGA, CRIM1, CTRC, CTSV, GLT8D2, HPGDS, IL10, NELL1, PILRB, PTPRF, TNFRSF11A, TNFRSF4, TNFSF10, TSPAN1, WFIKKN1, WFIKKN2

Column: 44161_2024_567_MOESM18_ESM.csv--Protein
Genes (143): ACE2, ACVRL1, ADGRB3, ADGRG1, ADGRG2, ADM, AGER, ANGPT2, ANGPTL1, ANGPTL3, APLP1, ART3, B4GAT1, BCAN, BOC, CALCA, CCL18, CCL21, CCN3, CCN5, CD1C, CD207, CD300LG, CD38, CD84, CD99, CDCP1, CDH15, CDH3, CDHR5, CEACAM5, CHAC2, CHRDL2, CLC, CLSTN2, CNTN1, CNTN5, COL1A1, COL9A1, CPM, CRIP2, CRNN, CST3, CTSC, CTSL, CXCL14, CXCL17, DCN, DSG2, DSG4, EDA2R, EGFR, ENPP2, F7, FABP6, FABP9, FASLG, FGF23, FGFBP1, FRZB, GAS6, GDF15, GDF2, GGT1, GH1, GLB1, HAVCR1, HPGDS, HSPB6, IGFBP3, IGFBP4, IGFBP7, IL13, IL18R1, IL19, IL32, IL6, KEL, KIT, KLK14, KLK4, LAMP2, LCN2, LEFTY2, LGALS4, LILRA5, LILRB4, LRRN1, LTBP2, MB, MET, MMP12, MMP3, MSR1, NCAN, NELL2, NOS1, NOTCH3, NPPB, ODAM, OPTC, PAEP, PCSK9, PGF, PHOSPHO1, PIK3AP1, PILRA, PLA2G7, PLAT, PLTP, PON3, PRCP, PRL, PRSS8, PSPN, PTPRS, RAB6A, RELT, REN, RET, RGMA, S100P, SCG3, SEZ6L, SEZ6L2, SFTPA2, SH2D1A, SLAMF1, SLAMF7, SMOC2, SPOCK1, SSC4D, TCN2, TNFRSF9, TNFSF12, TNNI3, TNXB, TSPAN1, UMOD, WFDC12, WFDC2, WFIKKN2, XG
